Gene lists read by software from the paper's tables and supplementary files (Rummagene). Names were converted to human gene symbols, whatever the organism studied; row order is not kept.

Genes (6): BCL2, HAVCR1, JAK2, LCN2, OXSR1, STAT3
Column: Table2.xlsx-Sheet1-Antibody

Genes (1104): AADAT, ABCA5, ABLIM3, ACBD4, ACIN1, ACLY, ACSL3, ACTL7A, ACTL9, ACTN1, ACTR3, ACTRT2, ADAM18, ADAM2, ADAM7, ADRA1A, ADRM1, ALCAM, ALKBH5, AMELX, AMELY, AMER3, ANKFY1, ANKRD10, ANKRD60, ANP32B, ANXA11, AP1B1, AP1M1, AP2A2, AP2S1, AP3D1, APOL2, AQP3, ARAF, ARAP1, ARF6, ARFGEF2, ARGLU1, ARHGAP29, ARHGDIA, ARHGDIB, ARHGEF40, ARL1, ARL6IP5, ARLN, ARMC6, ARPC5, ARPP19, ASCC2, ASCL3, ASPDH, ASPSCR1, ATF6, ATG9A, ATL3, ATOH1, ATOX1, ATP6AP2, ATP6V0B, ATP6V1A, ATP6V1G1, ATXN3L, AZIN1, BACE1, BAIAP2, BARHL1, BCKDK, BCL2L1, BCLAF1, BDH2, BET1L, BHLHE23, BIRC2, BLTP1, BOLA2, BPIFA1, BPIFA3, BPNT2, BPY2, BRI3, BRS3, BRWD1, C10orf53, C16orf78, C16orf82, C19orf12, C20orf173, C3orf49, C5orf15, C6orf118, C6orf15, CACFD1, CACNA1H, CACNG2, CAMKK2, CAND1, CAPN1, CAPZA1, CAPZA2, CARD18, CARTPT, CBR4, CBX3, CCDC172, CCDC25, CCDC33, CCER1, CCKAR, CCM2, CCNC, CCNE2, CCNL1, CCNL2, CCS, CD276, CD36, CD5L, CD99L2, CDC14B, CDC16, CDC37, CDC42BPB, CDH9, CDK10, CDK5RAP3, CDRT15L2, CDS2, CDX2, CDX4, CDY1, CEACAM1, CELF3, CEP57, CERS4, CFB, CFD, CFP, CGGBP1, CHD1L, CHD2, CHRD, CHRNA4, CIMIP1, CISD3, CLCN3, CLDN12, CLDN17, CLDN2, CLPS, CLSTN3, CMAS, CMC4, CNOT7, CNP, COASY, COG3, COL27A1, COL3A1, COL6A1, COLEC11, COPS6, COX8A, CPED1, CPLX3, CPM, CPNE3, CPPED1, CPSF7, CREBL2, CRKL, CRNN, CRYGA, CRYGB, CS, CSH1, CSHL1, CSN2, CSNK1D, CST11, CST8, CST9, CST9L, CSTB, CT83, CTTN, CUL3, CYB5B, CYBB, CYCS, CYFIP2, CYLC1, CYLC2, CYP11B1, CYP2A7, DAOA, DAP3, DCUN1D4, DDI1, DDRGK1, DDX23, DEFA6, DEFB108B, DEFB118, DEFB121, DEFB123, DEFB125, DEFB126, DEFB127, DEFB129, DEK, DESI1, DGAT1, DGCR6L, DHX15, DMD, DNAJB2, DNAJB8, DNAJC8, DNM2, DNPEP, DPP7, DPP9, DSPP, DUS1L, DYNC1LI2, DYNLL1, EBPL, ECE1, EFR3A, EGLN1, EHBP1, EIF2A, EIF3G, EIF4E2, EMC10, EMC3, ENG, ENY2, EPB41L5, EPN1, EPS8L2, ERH, ESPN, ESR1, ESX1, ESYT2, ETF1, ETS1, EVA1A, EVL, EVX1, EXOC7, EZR, F11R, FAM149A, FAM181A, FAM20C, FAM24A, FANCC, FBXO3, FBXO9, FBXW5, FCN2, FERD3L, FEV, FEZF2, FGF4, FGFR2, FGFR4, FIMP1, FKBP2, FKBP3, FLII, FLOT1, FMO4, FN3K, FOXI1, FOXN3, FOXR2, FRK, FSHB, FST, FTHL17, FUCA2, FUT9, GAB4, GABRA1, GABRG2, GALK1, GALNT1, GALT, GARIN3, GARIN5B, GARIN6, GBX1, GCG, GCGR, GCH1, GCHFR, GET4, GFM1, GFRA4, GGH, GGT1, GID8, GIP, GJA10, GJA8, GK2, GLMN, GLRA2, GLRX, GLRX5, GLYR1, GNAI3, GNB2, GNG12, GNG5, GNPTG, GNRHR, GOLGA5, GOLGA6L2, GOLGA6L6, GOLM2, GOLPH3, GOT1L1, GPAA1, GPBP1, GPNMB, GPR107, GPR15LG, GPR21, GPR26, GPR32, GPR6, GPS1, GPX5, GREM1, GRSF1, GSAP, GSC2, GSDMD, GSX1, H1-7, H2AC17, H3-4, H4C7, HACL2, HAX1, HBP1, HBS1L, HDGFL1, HEBP2, HINT2, HMGB4, HMGN1, HMGN2, HMGN3, HMX1, HNRNPA0, HNRNPD, HNRNPH3, HNRNPR, HNRNPUL1, HOATZ, HOGA1, HOXA11, HOXB1, HOXB13, HOXC11, HOXC12, HOXD11, HOXD12, HOXD13, HSBP1, HSPA4, HSPB1, HTATIP2, HTN1, HTR1E, HTR5A, HTT, IARS1, ICAM1, IFIT1, IFNA1, IFNA10, IFNA14, IFNA16, IFNA17, IFNA21, IFNA4, IFNA7, IFNGR1, IFNW1, IFRD2, IGF1, IGFALS, ILF3, ILK, IMPDH2, IPO7, IPO8, IQCF2, IQCF3, IQCF5, IQCF6, IRF1, IRGC, IRS1, IRX4, ISCU, ITFG1, ITGB2, ITGB5, ITPK1, IVNS1ABP, JMJD1C, JUP, KANK2, KAT2B, KCNA10, KCNA6, KCNK4, KCNV2, KDR, KHDRBS1, KHNYN, KIAA0232, KIAA0319L, KIAA2013, KIF1B, KLB, KLF15, KLF9, KLHL28, KLK2, KNCN, KPLCE, KREMEN1, KRT12, KRT3, KRT33A, KRT33B, KRT37, KRT75, KRT82, KRT84, KRTAP1-3, KRTAP10-11, KRTAP13-1, KRTAP17-1, KRTAP19-1, KRTAP19-3, KRTAP2-1, KRTAP3-1, KRTAP3-2, KRTAP4-1, KRTAP4-11, KRTAP4-12, KRTAP4-2, KRTAP4-3, KRTAP4-4, KRTAP4-5, KRTAP4-7, KRTAP4-8, KRTAP4-9, KRTAP8-1, KRTAP9-3, KRTAP9-4, KRTAP9-8, KYNU, LAMC1, LAMTOR2, LARP1B, LCE1B, LCE1E, LCE3D, LDLRAD4, LEPROT, LGALS13, LGALS14, LHFPL3, LHPP, LHX5, LIFR, LIN28B, LIPI, LMBRD1, LMF2, LMNA, LONP1, LPP, LRBA, LRIT1, LRP6, LRPAP1, LRRC3, LRRC59, LSM14A, LTBR, LUC7L3, LYRM1, MAF, MAGEA10, MAGEA11, MAGEA4, MAGEB1, MAGEB3, MAGEC1, MAGEC2, MAMDC4, MAN1A2, MAN2B2, MAN2C1, MAP2K1, MAP3K11, MAP3K2, MAP4, MAPK6, MAPRE2, MAT2B, MAVS, MAZ, MBD3L2, MBNL1, MBNL2, MC2R, MC3R, MDM2, MED13, MEPE, MEST, METAP2, MFSD1, MGAT2, MGST3, MIEF1, MKLN1, MKRN1, MLN, MMD2, MMP13, MMP15, MOCS2, MON2, MOS, MOV10, MPEG1, MPND, MPRIP, MRC1, MRFAP1L1, MRGPRX1, MRGPRX4, MRPL19, MRPL24, MRPL32, MRPL51, MRPS25, MRPS27, MRPS35, MS4A15, MSL1, MSRA, MSRB2, MT4, MTFR1L, MTMR10, MTSS2, MUC7, MYCBP2, MYH14, MYO1C, N4BP2L1, N4BP2L2, NAA50, NAGLU, NANOS2, NAPRT, NAT2, NCKAP1, NCOA2, NDFIP2, NDST4, NDUFA1, NDUFA5, NDUFA6, NDUFAB1, NDUFB1, NDUFB10, NDUFB11, NDUFB2, NDUFB5, NDUFS4, NECAB2, NEK9, NEUROD1, NEUROG1, NEUROG2, NFIC, NINJ1, NIT1, NKX1-1, NKX2-1, NKX2-5, NLN, NLRP10, NLRP13, NLRP8, NMD3, NME4, NOAZFP, NOP10, NOX3, NPBWR2, NPFF, NPVF, NPW, NR1H3, NR2F6, NRIP1, NT5DC1, NT5E, NUDC, NUFIP2, NXF1, OAS1, ODF1, ODF4, OGDH, OGFR, OLIG3, OOSP2, OPA1, OPN4, OPRM1, OPTC, OR10A3, OR10A4, OR10A5, OR10C1, OR10D3, OR11A1, OR12D2, OR12D3, OR14J1, OR1A1, OR1A2, OR1C1, OR1D2, OR1D5, OR1G1, OR1I1, OR2A4, OR2B3, OR2F2, OR2H2, OR2J2, OR2M4, OR2S2, OR2W1, OR4D1, OR4D2, OR51B2, OR51B6, OR51I2, OR51M1, OR52A1, OR52D1, OR5I1, OR5J2, OR5P2, OR5V1, OR7A10, OR7A17, OR7C2, OR8B8, OR8D1, OR8D2, OR8G1, PACSIN2, PAIP2, PAK2, PALM, PALMD, PANX3, PARP10, PATE1, PATL1, PCGF5, PCM1, PCMT1, PCNP, PCOLCE, PDCD4, PDE3B, PDHA2, PDK2, PDZD8, PEG10, PEX5, PGPEP1, PHC2, PHF3, PHKB, PHLDB2, PHOX2B, PHYKPL, PIRT, PITPNB, PKP4, PLA2G12B, PLA2G2E, PLAAT3, PLD1, PLEC, PLIN1, PLIN4, PLIN5, PLOD2, PMVK, PNLIP, PNRC2, POLR2A, POLR2B, POLR2L, POM121L12, POMGNT1, POMP, POTEM, POU3F3, PPA2, PPCS, PPFIBP1, PPM1A, PPP1CB, PPP1CC, PPP1R15B, PPP2CA, PPP2CB, PPP2R5A, PPP2R5C, PPP3R1, PPP3R2, PPP4R2, PPP6R3, PRAC1, PRB1, PRB4, PREB, PRKAA1, PRKACA, PRKACG, PRKDC, PRM1, PRM2, PRM3, PRNP, PROP1, PRPF19, PRPF40A, PRPF6, PRPS1, PRR23E, PRR30, PRR35, PRRC1, PRRC2A, PRRC2C, PRSS58, PSEN1, PSG11, PSG3, PSG6, PSMA3, PSMB5, PSMB8, PSMC6, PSMD11, PSMD12, PSMD13, PTDSS1, PTEN, PTH2, PTOV1, PTPRCAP, PUF60, PUM1, QKI, RAB10, RAB11A, RAB18, RABEP1, RAD21, RAD23A, RALGPS2, RANBP10, RAP2C, RAPGEF2, RAX, RBBP7, RBBP9, RBCK1, RBM25, RBM47, RBM5, RBM6, RDH10, REG3G, REPIN1, RETNLB, RFC1, RFNG, RFTN1, RGR, RMDN1, RNASE11, RNF103, RNF11, RNF114, RNF123, RNF13, RNF14, RNF181, RNF187, RNH1, RNPEPL1, RPS15A, RPS6KA3, RPTN, RTKN, RXFP3, S100G, SALL1, SCAF11, SCGB1D1, SCNN1D, SCP2D1, SCYL1, SCYL2, SEC13, SEC22B, SEC24A, SEPSECS, SEPTIN11, SEPTIN4, SEPTIN7, SEPTIN9, SERPINB12, SERPINB3, SETX, SF3B6, SFTA3, SGK1, SH2B3, SH3GLB1, SHC2, SHCBP1L, SIK1, SIL1, SIX3, SLC12A7, SLC17A6, SLC17A9, SLC18A3, SLC1A1, SLC22A3, SLC22A6, SLC23A1, SLC25A11, SLC25A6, SLC30A1, SLC30A9, SLC32A1, SLC35A4, SLC35G3, SLC38A2, SLC3A1, SLC3A2, SLC4A2, SLC4A4, SLC5A3, SLC6A15, SLITRK3, SLPI, SMAD4, SMAP2, SMARCD2, SMC6, SMIM19, SMIM21, SMO, SMPD1, SMR3A, SMR3B, SNRNP70, SNX14, SNX2, SNX4, SORBS3, SOX1, SOX14, SP1, SP3, SP8, SPACA4, SPAG11A, SPATA20, SPATA31E1, SPATA31F1, SPATS1, SPCS3, SPG11, SPG21, SPG7, SPINK7, SPMAP2, SPMIP9, SPO11, SPPL2C, SPRR4, SPTBN2, SRP54, SRP72, SRP9, SRRT, SRSF10, SRY, SSX1, SSX2B, SSX3, ST3GAL6, STAB1, STAB2, STAP2, STH, STIM1, SUB1, SUN1, SUN5, SUPT5H, SURF1, SYCN, SYMPK, SYNCRIP, SYNPO, SZRD1, TAAR2, TAAR5, TAAR8, TAAR9, TAB3, TADA3, TAF15, TAF7, TAPT1, TARDBP, TARS1, TAS2R16, TAS2R38, TAS2R39, TAS2R40, TAX1BP1, TBL1X, TCAIM, TCEA1, TCF25, TEAD1, TECR, TEKTL1, TEX13A, TEX13B, TEX264, TEX28, TFDP3, TGIF2LY, TIMD4, TIPE1, TJP1, TLN1, TLX3, TMED4, TMEM129, TMEM14C, TMEM167A, TMEM192, TMEM214, TMEM239, TMEM245, TMEM254, TMEM259, TMEM33, TMEM47, TMEM63A, TMEM9, TMX4, TNFRSF14, TNFSF14, TNP2, TNPO1, TOM1, TOR1AIP1, TPCN1, TPM4, TPP2, TPR, TRA2B, TRAF7, TRAM2, TRAPPC8, TRHR, TRIB1, TRIM26, TRIM27, TRIM28, TRIM51, TRIML2, TRMT112, TRPC4AP, TRPC7, TRPM7, TSGA13, TSHB, TSN, TUG1, TXNDC11, TXNL1, TXNRD1, U2AF2, U2SURP, UBAP1, UBE2G2, UBE2K, UBE3A, UBE4A, UBL3, UBL5, UBR2, UBR3, UBR5, UBTF, UFM1, UGT1A1, UGT2A3, UHMK1, UPF1, USF2, USH2A, USP24, USP26, USP29, USP34, VAMP7, VAMP8, VAPA, VAPB, VAT1, VN1R3, VN1R4, VN1R5, VPS26B, VPS28, VPS29, VPS51, VTI1B, WAC, WARS1, WASL, WBP1L, WDR26, WDR72, WDR82, WFDC11, WFDC12, WFDC13, WFDC6, WFDC9, WIPI2, XPO1, YES1, YIF1A, YIPF6, YPEL5, YTHDF3, ZC3H14, ZC3H15, ZCCHC13, ZDHHC5, ZDHHC9, ZFAND5, ZFP36L2, ZMYND11, ZNF207, ZNF24, ZNF705G, ZNF770, ZNRF4, ZRANB1, ZSWIM2, ZSWIM8, ZYG11B, ZYX
Column: Table3.xlsx-Sheet1-id

Genes (12): BAX, BCL2, CACFD1, DPP9, GPX4, IL6, MLKL, OXSR1, RIPK3, SLC7A11, SLPI, TCF25
Column: Table1.xlsx-Sheet1-Target

Paper: PMC13796502
